Paper: PMC8272318
Gene lists read by software from the paper's tables and supplementary files (Rummagene). Names were converted to human gene symbols, whatever the organism studied; row order is not kept.

Column: 12935_2021_Article_2038.nxml--Gene
Caption: The total workflow is shown in the following figure (Additional file **1**)  Methylation-driven genes in TCGA-UCECZIC1DDR2ZNF454PARVGSEPHS2GYPCHIST1H3EHAND2CDO1ELF3CCDC181ZNF582CLDN4MUC1RNF43SOX11ZNF334VSIG2SYNE4MAP10AKNARAB25VAMP5ZNF677MFAP4HAAOEFSZNF502ST6GALNAC1SNCAC9orf152ALG1LLYPLAL1FAXDC2GSTM2RPS6KA6GSTM1ZNF471ZNF501HPDLEID3PRAMEPOU3F3MPV17LNOVA1TUSC1FOXG1CXCL1
Genes (47): AKNA, C9orf152, CCDC181, CDO1, CLDN4, CXCL1, DDR2, EFS, EID3, ELF3, FAXDC2, FOXG1, GSTM1, GSTM2, GYPC, H3C6, HAAO, HAND2, HPDL, LYPLAL1, MAP10, MFAP4, MPV17L, MUC1, NOVA1, PARVG, POU3F3, PRAME, RAB25, RNF43, RPS6KA6, SEPHS2, SNCA, SOX11, ST6GALNAC1, SYNE4, TUSC1, VAMP5, VSIG2, ZIC1, ZNF334, ZNF454, ZNF471, ZNF501, ZNF502, ZNF582, ZNF677
